Paper: PMC12785865
Gene lists read by software from the paper's tables and supplementary files (Rummagene). Names were converted to human gene symbols, whatever the organism studied; row order is not kept.

Column: diagnostics-16-00153.nxml-Table_A1-Gene
Genes (8): CCDC92 NAV2 PSMD4 DNAH10 MED12L BICD1 PLPP4 ZNF664

Column: diagnostics-16-00153.nxml-Table_3-LDA
Genes (9): ATR ZNF664 ASNS CCDC92 ATAD5 HLA-DOA TNFSF15 DNHD1 LINS1

Column: diagnostics-16-00153.nxml-Table_3-Unnamed_4
Genes (7): PROK1 FAM135B CERCAM SLC4A8 CFAP251 URB1 OSBPL5

Column: diagnostics-16-00153.nxml-Table_3-Unnamed_7
Genes (9): ASNS TNFSF15 NRG3 THEMIS DYNC2H1 ATR ACER2 URB1 DNHD1

Column: diagnostics-16-00153.nxml-Table_4-Gene
Genes (6): CCDC92 ARMS2 NQO1 PTPRB ZNF510 DYNC2H1

Column: diagnostics-16-00153.nxml-Table_5-Gene
Genes (7): PTPRB ARMS2 NQO1 CCDC92 DYNC2H1 ZNF510 TOPAZ1
